Paper: PMC11251344
Source: Rummagene, which extracts columns of genes from supplementary tables. Genes are given as human symbols even where the study used another organism, and not in the table's order.

Column: 12943_2024_Article_2059.nxml-Table_2-Factors
Genes (22): ADAM12 CCL4 APLNR WAS CDKN2A EMP3 GBP2 NUDT1 SLAMF7 ENTPD1 CD276 CXCL13 HHLA2 VSIR FDX1 TGFB1 CARS1 BMAL2 AGAP2 RBCK1 CCL5 TUBB3
